Paper: PMC4054940
Gene lists read by software from the paper's tables and supplementary files (Rummagene). Names were converted to human gene symbols, whatever the organism studied; row order is not kept.

Column: v1.xml--Gene
Genes (6): BIRC5, E2F1, IGF1R, IGF2, SPARC, TOP2A
